Paper: PMC12498278
Gene lists read by software from the paper's tables and supplementary files (Rummagene). Names were converted to human gene symbols, whatever the organism studied; row order is not kept.

Column: RA-015-D5RA05535K-s001.xlsx-Table_S2-Table_S2_List_of_the_top_100_genes_co-expressed_with_CDK2_identified_from_TCGA_tumor_expression_data_using_the_GEPIA2_platform
Genes (75): ABCB5 ABCD1 ABL2 ACCSL ALX1 ANXA5 BEST1 BIN3 C10orf90 CA14 CABLES1 CAPN3 CHCHD6 CLCN7 CTNNB1 CYTH3 ETV5 FARP2 FBXO7 FMN1 GAPDHS GLMP GPR137B GPR143 GPR161 GYPC HPS4 HPS5 IRF4 ITPKB KCNAB2 LZTS1 MAD2L1BP MFSD12 MITF MLANA MYO5A NSG1 OCA2 OSTM1 PARVB PAX3 PHACTR1 PLXNA1 PLXNC1 PMEL PPT2 PRAME PRKD3 PSEN2 QPCT RAB38 RGS20 SAMM50 SDCBP SLC24A5 SLC45A2 SLC6A15 SLC7A5 SNCA SNX8 SOX10 ST3GAL4 ST3GAL6 TBC1D16 TBC1D7 TEKTIP1 TFAP2A TRIM63 TRPM1 TSPAN10 TUBB3 TYR VAT1 WIPI1
